Source: Rummagene, which extracts columns of genes from supplementary tables. Genes are given as human symbols even where the study used another organism, and not in the table's order.

Genes (7): ADM, ANXA1, CFLAR, CXCL8, LGALS9, PSAP, VEGFA
Column: 41586_2026_11125_MOESM1_ESM.pdf-0-SPP1_1

Paper: PMC13716840
